Paper: PMC11101681 (part 20 of 25)
Source: Rummagene, which extracts columns of genes from supplementary tables. Genes are given as human symbols even where the study used another organism, and not in the table's order.

Column: mmc11.xlsx-SAINT_NT_Analysis_ASF1B_vs_GFP-Prey
Genes (2270): DCDC1 USP36 RPL13A NOL6 WNK3 VPS26A HDAC2 IGF2BP2 ANKRD11 VPS35 PSMA4 BLM CDK1 RIF1 SNX2 MDN1 PUM3 ARPC4 TSG101 MYH9 PTBP3 COPS5 CANX PSMB4 NUDT7 PFN1 BRIP1 KIF11 PTPN11 XRCC6 CMAS BCKDK SLC1A5 VAMP7 ECD COPS7A SPNS1 TTN AIMP2 ABCC5 SPTBN2 MAP2K1 NUP107 RAB13 NOP14 ME1 MAP2K2 GNE PITPNB HIRIP3 CSNK2A2 PCID2 SMARCA1 THOC2 PSMB3 CDC5L BARD1 MYH3 EEF1B2 UTP18 GTF2I CHMP2B PDIA3 CLIC4 PEG10 NXF1 RPL34 RBM28 GTF3C1 CRTAP DHX57 TUBB SENP3 ELAVL1 IBTK CBX3 RPN1 DDRGK1 FLII SRCAP IST1 ATP6V1C1 MYO1C BLMH CCT2 DNM1L ATG2B NCKAP1 SRP54 EIF3M NAA50 PPP2R2A TMEM109 MRPS27 HNRNPM UQCRQ PTPMT1 STT3A RAB18 BUB3 GLMN RPS18 RAP1GAP TP53 CLK3 IPO9 FRMPD1 MAP4 NIP7 DDX51 FLOT1 DYNC1LI1 FKBP8 HADHB CKMT1A FASN COG2 H1-4 NOP58 FECH RAP1B SLC25A6 TWF2 PRRC2A BYSL HERC1 H2BC9 MOGS PSMB1 ANXA5 MRPL48 SRM PRKAR2A ALKBH5 RPS6KB1 CARS2 DPYSL2 ARMCX3 RBM4 YEATS4 RNPEP PRIM2 DDX21 ARL8A CKB EIF4E PDS5B SMU1 PSMD11 PHF21A SCAMP3 MRE11 YEATS2 ILKAP SUB1 KIF13B PRMT1 UGGT1 RAB3GAP1 MRPL37 EIF2S1 WNK1 HSPA1A IKBIP USP9X SLC2A1 COX6C HSDL2 EEF1G MTX2 SON EIF4H HACL1 PTPN23 PAPOLA ZC3H14 DDX41 COXFA4 NOC3L CEP192 PRKAG1 ST13 DNAJB1 SULT1A1 LUC7L3 VAMP3 STK39 EMC7 CUTC SF3B3 AP3M1 JMJD1C EPHA10 NOMO2 CYCS PDCD6 NUCLEOLIN MCM2 SPTAN1 WIPI2 PDCD5 WDR62 SYNE2 CNN3 SUGP1 PDCD6IP NANP MAZ TASOR2 CISD1 FARSB BRI3BP GLUD1 ITCH ASNS PSMG2 JAGN1 DVL1 RAB1A RPL9 ACOT7 ACSL1 GTSE1 SMARCA5 ATP1A1 TAB2 ESD CHAF1B TAOK1 PELP1 CHERP UTP4 STK11IP SARM1 SUPT5H CKAP2 RAB34 NSF TMEM205 RASAL2 GRIPAP1 APOO IQGAP1 RPL35 CCDC88A TES SMG7 MKI67 THADA APEH ACLY SYNCRIP POLR1B TARDBP DNMT1 PAF1 TSR1 EIF3K EIF5B PDLIM1 EIF3J CDK9 PPIL1 MPP1 CCT5 PRPF38B RCC1 TMEM192 COMT XPO1 PRKDC PLD3 DCXR GHITM PHF3 GDI1 STIM1 VDAC1 ARCN1 PPA1 SNX5 AHCTF1 SPTBN1 TMEM43 KPNA3 MDH1 SUGP2 PSMD7 CTNND1 ZCCHC3 EDC4 MYO9A CSNK2A1 ANKFY1 KHSRP ARF4 GIGYF1 ORC3 XAB2 TAF15 PDXDC1 LDHB LRP2 GLO1 ELMOD2 POGZ POLE SMAD2 CEP170 INTS3 NUP153 PCNA OAT RPS20 RPL22 ABCB7 ACACB RPL11 NDUFB6 NDRG3 PGRMC1 GRAMD1A EIF2B5 JADE3 API5 MAPK1 SMC6 LEMD2 CDAN1 YARS1 NOP2 COPB2 NPM1 GCN1 SEH1L RPL5 TOE1 PRPF40A PPP2R5C IPO5 PDCD11 ATP5MK EHBP1 AIFM1 MAGED2 RACK1 NIFK CTTN RPS13 GSTT2B GOLGA2 LMNA DDOST NNT CUL1 TMPO WDR12 STK38 EMC2 NUP85 SBNO1 KNTC1 WDFY1 PSD3 ZSCAN9 NFRKB PPP1CC TRIM24 GOT1 RAB35 TNXB AHSA1 PRPSAP1 DHX29 KPRP CCDC66 FDPS NUP50 SMARCAD1 CD2AP NACA YTHDF3 CAPN1 AAGAB PPP1R10 AKR1A1 TP53BP1 SMAP2 SET RPS9 TIAL1 RAB10 ISY1 ACTR1A UTP15 USP48 HM13 SSRP1 ARF6 CYB5B ZFR USP10 SFPQ CARM1 ZFHX3 TCERG1 TIMM50 RBBP7 RPN2 NEDD8 ERLIN2 RIC8A ZNF512B SYMPK HNRNPC BLTP3A TRABD VIM CSNK1A1 LONP1 CGN EXOC6 PSMD2 AHCY PRPSAP2 HSPA4 DDX56 PUS1 PUS7 XPO5 CHAMP1 NME1-NME2 AGPAT1 UQCRC1 KRI1 MDC1 BCCIP SFXN3 ALDH1A2 PSMC5 CCDC134 H2AZ2 APRT PIAS2 DDX3X ASF1B HAUS6 PPIP5K2 NDUFA9 GFPT1 PRPF8 CBX2 IK STRBP FIP1L1 MCM3 ACSS1 CBX1 BLVRB MPC2 YBX1 PSME2 NUP155 DDX50 CNP AKR1B1 GOLT1B SEC23B PRKAA1 COASY ATAD5 RPA1 MTHFD1L RPL13 DDX39A SERPINH1 TMED10 PAICS ARL6IP5 RPL26 DDB1 MTX1 DDX20 TGM1 MAD2L1 PCYOX1 TMX1 PPP2CA COPS3 SERBP1 CLPP GTPBP4 MACF1 PAK2 SLC25A13 BRAF FLNA NDUFS2 MAVS SOD2 GTF2F1 FEN1 PLRG1 GDPD1 TNFRSF10B CCAR2 YWHAG MCM7 ERGIC1 DIAPH3 UNC45A BRIX1 TIMM17B RPS19 MTREX DYNC2H1 RAB5A XRCC5 MICU2 RHOG VCPIP1 NTMT1 EXOSC3 PRPF31 SLC4A1AP MOB1A ANO5 SCCPDH MAPRE1 OSBPL9 DHX37 NUP214 DDX52 SURF4 NDUFS3 CDCA2 LDHA TMX4 SCFD1 MRPS30 CNKSR3 MCU TM9SF2 RPS12 TSNAX SNRPB2 PGAM1 TIMM44 RPL23 NDUFA10 RTCB MYO6 CDC42 TAF9 RBM39 EWSR1 VPS4B CAMK2D TPI1 EIF4B GMDS XPOT SNRPD3 MTCH1 ERBIN GMPS HSP90AA1 RPS6 ARPC3 MED23 PLOD2 MRPL16 GSTCD NAA15 GSTO1 VPS13C CRACD RPL29 POLDIP2 RTCA SNRPD2 DSG2 ATP6AP1 USP7 GALE PTBP2 CLUH WBP11 AK2 CDKN2AIP TOP1 COPS2 SHANK1 YWHAB ACOT9 ACAT2 MYLK U2SURP DHCR24 DIMT1 GSR DYNC1H1 GNAS CA2 EIF4G2 NDC1 CUL4B ATAD3B ETF1 PGAM5 COPS6 RPL7L1 NOL10 FKBP4 TOMM40 VPS52 APC PSMA6 PRDX3 FUS RALA RNF169 HERC2 RPL36 AURKB TBL3 CCT3 SLC25A22 DHX33 UBLCP1 PPP4R3A RPSA UTP3 GSPT1 DARS1 PREP UTRN UBE2M HARS1 TRIM28 KAT6A FN3KRP PREB PEF1 PSMA3 OCRL ARAP1 SHMT2 CCT7 YWHAH IGF2BP1 PRRC2B GIT1 B2M UTP20 PDK1 ATXN10 CYFIP1 CKAP4 RPL10A TNPO1 PHACTR4 EFHD2 DIAPH1 GLA IFRD2 TK1 TPR DKC1 NLE1 TARS1 ORC4 PGK1 PUF60 PRKCA RPL3 ATP6V1H BCR LARP1 PRPF38A PIK3C2A KIF1A CFDP1 DHX30 HNRNPUL1 ANXA1 DCUN1D4 RPS6KA1 ALDOA RPL18 EIF4E2 GTF2B SART1 MRPS24 RANBP1 SLC25A19 ARPC2 RAB7A XPNPEP1 PHAX COPA CELF2 DCAKD RPL4 PRPS2 TARS2 VARS1 RAB2A RPL32 SPTBN4 ALDH9A1 PRP4K DNAH11 WDR75 NUP160 SFN ACADVL CYRIB CTNNA1 ACTR2 UBFD1 NSDHL GPD1L HSPD1 EPRS1 PPAT TRIM27 EXOSC9 RUVBL1 S100A11 BSG S100A8 SNRNP40 HADHA EEF2 CAPNS1 SLC7A1 DCD SRRM2 SNX17 SLC25A4 SMARCB1 SNX1 OTUB1 MRPS2 UROD GDI2 CBX5 VPS45 CNOT1 MSN FXR1 PPP2R5E SHANK3 ASCC3 RUVBL2 RPS27 CAPZA1 DVL2 UBE2V1 CDC73 CDC42BPB OGFOD1 RAB6A PPP6R1 VAPA NMD3 PA2G4 ACOT2 STXBP2 DRG2 MTR TTLL12 HEXIM1 PRPF3 NUDT21 HSP90AB1 LMAN2 DMXL1 ARMC9 PFKP HDGF TBC1D24 RPAP3 POLD3 HDHD5 STX7 ANLN URB2 VDAC3 PSMA7 PRPF4 NSUN4 POLR3A RFC2 EIF3G OBI1 AP3B1 AP1G1 NCAPG ARFGAP2 RAB9A PSMD14 ALG6 U2AF2 TRAPPC3 NRDC SMC1A STOX2 GPI AHNAK AQR CCNK SELENOO KIF20B MED15 PSMC1 THOC1 ARHGEF16 ACTC1 MYCBP2 DCTPP1 FOXK2 POFUT1 PSME3 PTP4A1 NGDN RPL12 GCLC PCMT1 GCC2 GCLM PRC1 HSPA9 ASS1 UIMC1 METTL1 PLS1 AAR2 ARID1B EIF2B2 TRMT1L USP5 KLC1 STK26 DDX10 BICD2 ARFGAP3 GLOD4 AACS TKT GFM1 RRM2 PSAT1 WDR24 PRAF2 ATAD3A OSBP PABPC4 PDE6C HDAC1 SEC61B ANKRD26 UNC79 RPL8 ACTR5 THG1L MRTO4 CTH RNGTT CDC37 DLAT SEC22B OPA1 PCBP2 CDC23 AAK1 CLASP2 NR3C1 ZNF622 SPAG1 NCOA6 IWS1 NAA35 AGL RPS29 KDM3B ERH COL6A3 UFL1 MCCC2 GNL2 ERAP2 GNPDA1 LIN54 KIAA1671 CHTOP PIP4K2A HK1 RRBP1 MYOF MDH2 EIF4A2 WNK2 HIGD2A VPS36 AFG2A HSD17B12 RRP12 POLD1 ABCF1 ABHD12 MAT2A PNO1 NUP98 PLEC CENPV SPDL1 LIG3 PGM3 RPS5 PPP3CA LRBA TMEM209 RANBP9 CPSF6 ADD1 NAA25 SH2B2 MCM4 HNRNPA3 EIF3L EEF1A2 ORC2 ZMYM4 PSMG1 LYN ADK VPS25 KYAT3 AGTPBP1 ARPC1B RPS10 RPS2 RABGGTB PDPR BUB1B TFB2M ZYX EHD4 RAB21 RPP30 SNRPB SAR1B CEBPZ YBX3 CALM2 MYO18A HNRNPA2B1 RIOK1 COX15 SLC35B2 CSDE1 MATR3 POLR3C KIFBP EDF1 LMF2 ZNF148 HDGFL2 XPO7 HELLS TBC1D15 DDX27 CNDP2 KARS1 SAE1 RABL6 PFKL VPS51 PSMB5 LMAN1 SMS ARFGAP1 SF3A2 ENSA UGDH APEX1 HLA-A FXR2 GBF1 NT5DC2 UCHL1 SLC7A5 SMC2 RBM14 IARS1 PALLD XRN2 BZW2 EIF2S3 ZNF687 TIMM23 EIF3H GART LANCL2 PTBP1 PCBP1 USP14 SCYL2 TRPS1 LMNB1 SUCLA2 EED VPS50 OAS3 MAP2K3 IGF2BP3 NOL11 NCLN CHD8 RPL27 H1-10 SEC61A1 ABCF2 MTARC1 SNRPE EML4 GPATCH4 WAC ARID1A GCFC2 GPN1 SPAG7 HNRNPAB TBC1D9B CBLL1 TRIP13 ALYREF MMGT1 DAD1 CLIC1 HCFC1 VCL CRKL MLLT6 PARP1 SPCS2 TOMM22 PCNP TLN1 HGS MTPAP EIF2B1 TOMM34 EIF3C PKN2 LPCAT1 PTPA COPS8 NOC4L REV3L HNRNPU NUP188 DARS2 AGPS KMT2C TYMS MPI SNF8 SDE2 MTA1 SLC3A2 CNOT9 GNPNAT1 RPL35A RPL24 SEC24A NPEPPS WDR36 MED1 LPIN2 MIF ARMC8 RPGR EIF3E PRKACA CPVL NDUFV1 RPS26 BID AP1M1 RNMT OCIAD2 CWF19L1 TTC1 YARS2 COPG2 AAAS RFC3 VPS16 EIF2S2 CDIPT DCUN1D5 FANCI ARF5 PARK7 DHX9 RBM6 PHB2 BCLAF1 HIBCH TMEM214 RACGAP1 G3BP1 CDC42BPA PHB1 S100A10 STIP1 PSMA2 DYNLL1 COPZ1 CPSF7 GNL1 MB21D2 DDX24 MRPL19 NSMCE1 ACSL3 MVK NECAP1 IRS4 OXA1L ACAT1 COA3 STRIP1 MTOR ERLIN1 TUBGCP2 EIF3D MACROH2A1 PRR14L EXOSC10 RAD21 EPCAM EPHX1 DCPH1 CPSF2 EXOC7 VAPB ATP5F1B NELFA SMG1 KPNB1 TASOR RFX1 CHORDC1 DSP HELZ ERCC2 NAPA SRP72 TOMM70 PRDX2 TSN ATXN2L SCYL1 ARFIP2 PREX1 ELP1 POLR2A OTULIN PRRC2C RALY RPL18A KHDRBS1 PITHD1 SLC4A7 MGST3 AP2A2 ERC1 SLTM METTL3 TAF4 RNF2 DNAAF5 TXLNG RPS25 SLC38A2 UBA6 LSS ARIH2 DCTN1 TOR1AIP1 DNM2 SLC25A12 PRIM1 NIPSNAP1 RER1 SNX9 DDT TCP1 CFAP20 NSFL1C GALNT2 AASDHPPT PRPF6 ELOB GTF3C2 NT5C3A DHX16 RPLP0 BROX CABIN1 IDI1 WDR70 EIF4A3 ZBTB33 GPATCH1 RARS1 GSTM3 CD80 RBM22 HMGB1 SCO1 RANBP2 ARID2 RSF1 PI4KA DCUN1D1 ANK2 MCM3AP ECI1 HACL2 CCNB1 POLRMT IPO7 RAB5C CSTF2T DDX17 TUBB2B SEC23A RBM12 VDAC2 AKAP10 DVL3 EMC4 FRYL FOXK1 TMX2 RPS23 RHOT2 MAP1S CRYBG3 UBA1 PLOD3 TXNL1 EMSY GYG1 OCIAD1 ESYT2 AP2A1 AMPD2 EIF3F KPNA6 SEL1L CACYBP TLE3 WDR11 PFKM TVP23C CHD4 BTAF1 PDE12 IGBP1 ARL2 VPS39 RRP1 PPM1G ADSL POLA2 STRAP SWAP70 COX4I1 NOC2L ACTR10 RRAGC FUBP1 DHCR7 ARRB2 SNRPC ATP2A2 GIGYF2 CLTC ILK BAZ1A GNPAT MFF SGPL1 CAND1 SMC4 RBM25 HSP90B1 JUP KIF21A PCCA PPP6C SDHA CASK ATAD2 LRRC40 MIA2 CD2BP2 UFSP2 TLK1 CPSF1 IMMT PITPNA LAMP1 CERS2 ARHGAP1 NOL9 THEM6 ZNF207 MTA2 LEO1 PDCD4 DIS3 RFC4 EMG1 YY1 RBM17 TMA7 CCNT1 NEDD4 SF3A1 PPP1CA STK38L TSFM CSTF2 NOLC1 CBR1 RSBN1L ACIN1 ARGLU1 CEP55 CDK5 CLIP1 SKP2 HAT1 DPP3 PAK4 SRSF11 TUBG1 EP400 KIN RPL6 TBCB RPS3 MSH3 HNRNPK SARNP GAK RBM10 DERA PSPC1 ANP32A ADPGK NEDD4L SFXN4 GRHPR CCT8 TMED2 PIN4 INCENP TRIP12 TCF20 RELA POLR3B GOT2 SNRNP200 RAB11B ADAR SRPRB KRR1 ECPAS TRAPPC5 STAU2 SNX30 PICALM ACACA TOMM7 SQSTM1 COX7A2L RCC2 KPNA2 TAGLN2 CYC1 MORC2 NOP56 CYB5R1 MAPK9 LBR ARHGEF2 MAP1B CDK2 DCTN4 FASTKD4 MSH6 DDX39B CHMP4B AGK MCM6 PTGES2 WDR33 ZMYM3 THOC5 RPRD2 POLDIP3 SUMO2 NEK9 AFG3L2 PRMT5 ELOA SF3A3 LCP1 RPL37A MTMR1 PTPN1 FHL1 NDUFAF4 CUL3 CDK4 TECR CMYA5 FMR1 NHLRC2 GAPDH AP3D1 NMT1 ZMYM2 HSPH1 MYBL2 SRPK1 UBTF ERO1A NADK LTA4H VPS29 DDX1 UFC1 NAE1 HEATR1 PAFAH1B1 RPL28 SEC63 ABCE1 IDE ACTR3 CSRP2 CRNKL1 CMBL MLEC CTBP2 REEP5 DNAJC7 PPWD1 OXSR1 NUP93 UBA3 CDK12 FDFT1 SRP68 STRN TRIM33 TBCD HNRNPR PSMD6 ESYT1 NR2F2 MYO1B H4C1 PSMC6 RCL1 PFAS YME1L1 PGM2 OSBPL8 TRAP1 POR PPCS TNRC6A ATP6V0D1 ZC3H18 CAT SUN2 BBX ACAD9 UBN2 RPS21 UBR5 WRNIP1 TOX4 GYS1 RBBP4 GOLGA6L4 MOV10 SHROOM3 ADNP CHAF1A GTF2F2 ALDH2 STT3B SFXN1 EFTUD2 PLOD1 RPL27A UBAP2 SSB TBC1D4 THRAP3 WEE1 RPS24 RPA2 ZW10 SAR1A VCP LRRC59 RBM26 FANCD2 VAMP8 CLINT1 COTL1 ZFYVE16 PTGES3L-AARSD1 SRSF10 KCTD12 EIF3A BABAM2 SLC25A11 POP1 PTCD3 RPS6KA3 DDX55 KAT7 PRPF19 PYGL SRPRA SCML2 PWP2 TMTC3 SRP14 TEX10 COPG1 PHIP RPS3A MRPS9 SLC25A24 LCLAT1 PSMB6 HUWE1 TM9SF4 DPM1 NSUN2 GNAI3 COLGALT1 HEATR5B GPHRB SF3B2 EYA3 LANCL1 GLS HNRNPL TCOF1 FARSA LEMD3 UBA5 CCDC47 SERPINB6 GSTZ1 ARFGEF2 WDHD1 AAMDC PPP5C RAC1 FAM91A1 ATP5F1A HSPA5 CKAP5 RPL19 MARCHF5 FKBP15 SMARCD2 SART3 SMC3 TST BAZ1B KIF2C IDH3B CCDC22 SETX NDRG1 STAT1 SAFB2 PPIA CUL5 RDH11 PLAA ZNF598 HINT1 UBN1 SAFB PPIF DNAJC10 ANXA6 ATP5MF NT5DC1 PEBP1 AP2S1 NUP210 HNRNPH1 SMAP1 CEP350 ARL8B MAGT1 INTS12 ABI3BP RPL23A GNA11 TALDO1 CHTF18 ARPC1A NDUFA6 SSR1 DDX47 NARS1 LPCAT3 POLR2B OLA1 CAP1 GPKOW PSMD12 LARP7 SHMT1 SMG9 WDR18 WDR46 SH3GL1 TTF2 SNRPD1 CMTR1 ANXA4 UTP6 PHKB CHID1 RPL17 HDLBP CUX1 PIKFYVE MFN2 MAPK3 SAP130 ATG2A ANXA7 WDR82 TWF1 AP1B1 CPSF3 WIZ FSIP2 CYP51A1 RTN4 HARS2 CISD2 PSMD8 SUPT20H UBE2N DICER1 MEPCE CTPS1 TAF6 TPD52L2 LIMD1 USP47 GTF3C5 NASP DEK CARS1 JUN ALMS1 DPYSL5 LSM2 SIN3A KTN1 SRRM1 LRWD1 RSRC2 NAA16 STX5 NUDC SIGMAR1 RAB24 WASHC5 PGRMC2 LARS2 ME2 RBBP6 PRCC ERCC5 NVL ZNF638 NKRF WDR3 MLXIP SLK NONO CDK5RAP1 ZHX1 HEATR3 TMEM33 CUL4A CDYL YTHDF1 BIRC6 ZNF318 TSLIG3A SPR AP3S1 TRAF3 SYTL2 CSTF3 THUMPD1 GABPA NUP37 KMT2A FAM120A PPIL2 TPP2 TMT1A KIF23 NCAPD2 NAPG TAMM41 UBE4B MMUT EIF3B PSMD13 MAP3K6 CCT6A PSME1 INTS14 GATAD2A RPS16 SUPV3L1 UGP2 UBA2 SPTLC2 PDHA1 RPLP1 RPL30 PDE3A HNRNPF DIDO1 NUP205 RFC5 PDAP1 TAF9B ALDH18A1 RPL21 DHX38 ADSS2 HERC5 RTN3 L3MBTL3 EIF5A ABCB10 CUL2 TOP3A HTT PITRM1 PNP SPTLC1 EIF4G3 EIF4A1 PHGDH LAMTOR1 LIMA1 TUBA1C RPS14 AKAP9 USP39 PSMC2 VTA1 ZCCHC8 NAT10 SKIC8 MTCL1 BCOR ZMPSTE24 RDX DRG1 CORO1C EMC1 ATAD1 ATXN2 ZNF106 STAG2 PIGS PSMD4 CHD6 ADD3 VPS33B RPS17 MCMBP DOCK7 PRDX6 AKAP1 HPRT1 CNOT3 CIAPIN1 ESS2 SAMD4B SNAP23 TMED9 BMS1 SEC31A PSME3IP1 RPL14 RB1 FLNB SRSF3 ATP1B3 DDX42 CSE1L EMC3 PPAN MTHFD1 FTSJ3 RALGAPB ATR RSRC1 EML1 ATP5MG CAB39 SUMO1 TOP2B NANS IDH1 CHD1 GOPC RRP1B RPS27L TIMELESS HSPBP1 SMARCD1 SNW1 EEF1E1 LRIF1 ILF3 SEC13 HADH GEMIN5 EBNA1BP2 ARHGDIA HSPA4L ZSWIM8 PSMB2 RSL1D1 LRSAM1 NCOR2 HJURP UQCRFS1 MACROH2A2 SALL2 TUBB6 SLC25A3 STAU1 DNAJC11 PSIP1 ZNF451 NUCKS1 PARVA CPT2 RPS15A SMARCAL1 FAU SAMHD1 ISOC1 ARMC1 ASAH1 AUP1 MGA STAT3 FAM3C ZZEF1 GET4 MASTL ATIC SQOR CCT4 BTF3 RRAGA PSMA1 ACO2 ATP13A1 ZNF644 DNAJC17 KNL1 IFIT5 BLVRA CRYZ GGCT NCOR1 LSM4 PRKAB1 MPDU1 CDK13 PRDX4 MYBBP1A RPS15 FOCAD FKBP5 MRPL39 EXOC5 CAMSAP1 MYO1D COIL WDR1 UBR4 SKA3 ETFB HMGB2 CAD SLC25A5 SF3B1 SKP1 NIPBL BTF3L4 SDHB KRT18 SUN1 OSGEP MYH14 AKAP12 SEC24C BRD4 SSR4 HOMEZ AP2M1 ELP3 SLC25A1 STRN4 GMPPB ILF2 ALDH3A2 POLA1 SCAMP1 YKT6 EMD DNAJC19 RFC1 ABI1 PIH1D1 TOP2A FAM162A USP19 IPO4 CSK NUFIP2 CAPZA2 PIK3C3 ATP6V1A EPHB3 BCAT2 NAP1L1 PC RBM27 ATP5F1C RPF2 KAT8 XRN1 SKIC3 ATP5PB PAIP1 MTDH SPART GGA1 FSTL1 EIF2A JPT1 PTRH2 MGST1 MAP7D3 SUZ12 SACM1L CCDC8 RO60 MT-CO2 CCAR1 PPIB PDIA4 WAPL KIAA1191 PLCG1 MIA3 SNRPA1 DDX23 RPL15 SCAF4 ACTN4 RPS6KA5 COPS4 UTP14A MYT1L VRK1 PDE8A DDX5 STOML2 CWC27 ARF3 PHKA1 SND1 UAP1 ZPR1 NIBAN2 WDR43 SMN1 PPP1CB NCAPD3 ABCD3 BZW1 SF1 ALG1 NAMPT TFRC ATP5PO PKM SCRIB BNIP1 DAP3 HACD3 ITPR3 GOLGB1 ATP5MF-PTCD1 GATAD2B SAP30BP TRMT1 TPX2 YWHAZ GNL3 WDR5 GTF3C4 ZNF384 COX6B1 RPL38 MTA3 CHMP5 AGFG1 CNN2 NOL8 ENO1 SELENOS NDUFS7 DNM1 DHX36 YWHAQ ACBD3 DSG1 NFXL1 SPEN KRTAP13-2 MMS19 ETFA BRD9 GNA13 ZC3H11A DCP1B P4HB HIGD1A EBP EEF1A1 COPB1 EZR IRAK1 PPP1R9A ALDH5A1 DLD MAPK15 IMPDH2 GANAB PES1 EFCAB6 WARS2 NELFE TRIP11 TMED7 TNIK LARS1 CMSS1 ADH5 YWHAE MYH10 BCS1L LETM1 ALG5 WARS1 KNOP1 AARS1 TFIP11 SLU7 AHCYL1 NBN ANP32B LIG1 DHX40 YIF1B RANGAP1 TRMT10C STMN1 TXNRD1 CLASP1 FBL HSD17B10 ATP1B1 SUPT16H COQ8A DHRS7B CDV3 LLGL1 MCM5 KPNA1 NUDT19 CDS2 GTPBP1 RPS7 PSMD3 TAF7 YTHDC2 ASPH HNRNPA1 SLC16A1 LRPPRC IPO8 PDCD10 PDLIM5 SATB1 G6PD BDH2 DDX18 RRM1 CCDC127 RICTOR CYB5R3 KDM1A SKIC2 PPP6R3 VIRMA MED27 POLR1A TRIM25 DHRS7 TAP1 FAM50A TERF2 PRCP SBF1 GEMIN4 SORD SAMM50 AKAP13 FLNC NCBP1 GSK3B HIRA RAB8A PLS3 PRPS1 PDS5A VPS53 NRM MAPK14 IARS2 CDKAL1 PYGB TNPO3 HECTD1 TMEM97 PPP2R5D CLPTM1 KIF5B YTHDF2 MRPL44 ATP11C TUFM SNX27 RBM15 TUBGCP3 RAN ECH1 PRDX1 LCMT2 GK RHOA UQCRC2 SUPT6H CPNE1 NAXE DNTTIP2 HNRNPA0 ISYNA1 BRCA1 ATRX CD81 RPS8 PPP2R1A PGD DNPEP XRCC4 NELFB TIPRL SMPD4 GOSR1 ANXA2 EIF2AK2 SLFN11 CPNE3 GSTK1 MSTO1 PGM1 DDX54 BPTF H1-2 PHF2 HLCS RABGAP1 FAF2 RPS4X ALDH7A1 SMCHD1 SUGT1 DHX15 HSPA8 VAT1 MCCC1 RMDN1 GPD2 RAB3GAP2 MSH2 BCAP31 BAX INTS9 RBSN NIPSNAP2 QTRT2 RAD50 RECQL LAS1L DDX6 TUBGCP4 CTNNBL1 EXOC4 RPL7A RRP8 CIP2A CCDC50 PDIA6 RTF1 RPL7 RPS11 UBE2S

Column: mmc11.xlsx-SAINT_NT_Analysis_ASF1B_vs_GFP-PreyGene
Genes (2268): AAGAB RRP12 MYO6 BDH2 ALDH18A1 OSBP RAB13 RB1 USP39 HNRNPC MRPL39 GLMN RCC2 PUM3 CAPZA2 PSIP1 B2M PPP6C NDUFA6 UBA2 PSME3 CDIPT RPS6KA3 ZCCHC8 SNX2 FEN1 ATP5PO FLNA AP1G1 SOD2 HELZ ATAD1 TTN RBM17 U2AF2 EIF3F LARS1 DLAT CAB39 RPS3A COPS4 ZNF598 CNOT9 PSMD8 CUL3 ANLN PHIP PLOD1 BUB1B RPL35 HUWE1 CDKN2AIP MYT1L PHACTR4 RPLP1 EZR PRPF19 EIF4A3 SPTAN1 ARAP1 EIF2B2 MAP2K3 SDHA SNX27 RPS29 GTF2B H4C1 ATP6V1A SFXN1 RBM12 CSTF2T RPL11 TYMS MAPK14 COPB2 COASY RPL28 XRN1 ERAP2 EED MEPCE RAC1 SALL2 SEC61A1 LRPPRC SERPINH1 PTPN11 CHMP4B POLR2A MCCC2 ACACB UBE2V1 POR ARF3 HDGF CSE1L HERC2 SART1 MRPL16 AP3S1 SNRPD1 RBM22 PEF1 AASDHPPT DCUN1D4 SAFB2 PRR14L PRPF40A ZZEF1 CUL2 TPD52L2 FKBP4 CHORDC1 MRPL44 SUPV3L1 EIF3J GK NAXE CHD6 NDUFS2 ACOT2 EXOSC9 INTS9 EIF2S2 GDI1 AP2A1 RPL13A EXOC7 GPKOW PFN1 CMSS1 CRNKL1 EMC7 NACA MTPAP UBE2M DSP FXR1 GNA11 SND1 NUP188 RPS8 PAF1 CAMK2D SNRPC KHDRBS1 ARL2 GMPS DIMT1 ASCC3 TMTC3 PPIL1 ATAD3B FXR2 POLD3 MSH6 USP10 NOP14 ELOA CFDP1 STIM1 EMC4 SEC31A RPSA ATP1B3 CPSF3 NPEPPS MAT2A PAK2 IPO5 FLNC GPD2 ATP5F1B ATP5PB PPIP5K2 DDX56 RAB2A NRM ATP2A2 PHAX UTP3 ACAT2 CAPNS1 UTP15 AGK CHTOP PHB1 IMPDH2 SMN1 ERCC5 NDUFS7 AAAS SMC4 PSMB4 FAM162A CPT2 PHGDH MAZ CRACD ATXN2 PRIM1 EIF2B5 GALNT2 LDHB SHROOM3 CCDC50 MDC1 NAT10 WDR3 SRRM1 RPL18 OSBPL8 LAS1L MAPK15 DSG1 ME2 SRRM2 VPS33B KHSRP GTF2F1 WDR75 PLCG1 KPNB1 ADNP CCDC134 BYSL RPL21 ESS2 MDH2 LRBA SUPT5H TAP1 HM13 TUBGCP3 TUBB6 TP53BP1 CTBP2 MYH10 FRYL NAPG RDX FSIP2 STK26 SDE2 RPS6KA5 EFTUD2 ALDH7A1 AACS TAMM41 PDHA1 RPS4X TECR EXOC6 CLINT1 ISYNA1 PLS1 RSL1D1 ST13 KIFBP UTRN SNW1 AKAP13 PKN2 PI4KA NR2F2 DARS1 RECQL HAT1 RPS20 UTP6 NT5DC1 PHF21A RBM25 VDAC1 ACLY PSMD2 GSPT1 RANBP2 TCF20 HSPD1 TOMM34 SEC23A DERA RNF169 NUP210 NUP214 SEH1L USP48 VAMP7 COLGALT1 STRAP NADK SPTLC1 ALG5 MRPL48 GABPA RIOK1 TNPO1 SNRPB SYTL2 NPM1 AHCYL1 CDK1 NSDHL CAT NIPSNAP1 PDCD4 EMG1 DIAPH1 RPN1 SPR ATXN2L ABHD12 COTL1 NOL6 RALA ARFGAP3 HSPA5 DDX39A MOGS MB21D2 HIRIP3 TRIP12 ME1 VPS50 BCKDK P4HB TRIP11 EIF4E RRBP1 ARMC8 NIPSNAP2 MAP2K1 MRTO4 DDX52 AKAP9 SON WIPI2 DDX41 PIKFYVE ARHGEF16 DCUN1D1 RPL7L1 CPSF1 RBBP4 ELOB SUN2 VPS25 RO60 CHAMP1 CDAN1 SCO1 MAPK9 ABCE1 PUS7 JADE3 GART PPP1CB EPCAM IDH1 PPP5C RRP1 PTBP1 CCT7 TMED2 ACOT7 PPIA ABCC5 GPHRB FLII IARS1 SLC25A3 SEC24A SQSTM1 IK KPRP CDYL EIF3A ACSL3 L3MBTL3 CIAPIN1 TARS1 NUP155 TPR HDLBP ATP5MK STOML2 CDK13 GIGYF2 NUP85 MYBL2 ZC3H11A LRWD1 GSTK1 ALDH2 TSLIG3A EPB41L3 CAD SEC63 MAGED2 CD2AP ELP1 PKM PRDX4 ZMYM3 DHX30 TAOK1 TRAP1 PSMG1 CFAP20 ZW10 HSPA8 RFX1 SELENOO BCAT2 FAM3C EIF3B CARM1 CBX2 CYC1 FASN CUTC NFRKB ADK NOMO2 CNOT1 EIF3H MLXIP WARS2 ACADVL RBBP6 ZFR ZSWIM8 SMARCD1 NCLN PCCA VPS13C RALY COPG1 RPS15 UFSP2 HNRNPA2B1 MRPS9 KMT2C DHX36 ESD VTA1 FKBP5 CGN SF3B2 ABCF1 AP3B1 RALGAPB HEATR3 GNE PNO1 EP400 FARSB RBM27 HEATR5B NEDD4L CHD8 RRAGA RPS19 EIF3G RAB11B ATAD2 SNRPD3 JUP MYOF CLTC ANKFY1 ANXA5 CCT2 PSMB1 LCLAT1 DDX55 RNPEP SKP2 LMF2 ZNF622 PRMT5 DIAPH3 DDX51 SH3GL1 FKBP8 LPCAT1 DDX10 ADPGK ALDH3A2 YWHAQ ADSS2 MIA3 DNM2 NUDT19 PPCS CARS2 DDX5 EEF1A1 CACYBP ATP6AP1 SYMPK CLK3 WBP11 EIF2A ANXA2 PGK1 HERC1 RIC8A CTTN STAU2 PSMD4 DPYSL5 UQCRQ PSMA3 SUN1 BCCIP YTHDF1 ERGIC1 LSM4 CD81 CAMSAP1 RBM15 PUS1 PYGL IRS4 NUCKS1 RAB9A EIF2S1 NAE1 SMARCD2 MTARC1 IGBP1 RAB10 TTC1 PSMA4 SACM1L EMC1 PGAM5 CPSF6 KPNA2 LANCL1 UBR4 PCID2 RPS2 NSFL1C VDAC3 PAK4 IFIT5 G6PD CCT4 COL6A3 TPX2 RPGR RPL37A LPCAT3 TRIM25 ITCH KPNA1 RBM10 AKAP10 PGD GAK NARS1 WDR5 PHF3 STK38 ARPC3 LIG1 PFAS HTT RBM4 INTS12 ETFB RHOT2 ARHGDIA HNRNPR VAPA RUVBL2 FSTL1 NSUN4 HSDL2 WEE1 EPHX1 KRR1 TRMT1 GATAD2B GRAMD1A RPP30 HDGFL2 PPP2R2A SAR1B OAT GCFC2 HSP90B1 POLR2B UFL1 RRM1 RPL15 TVP23C JPT1 RPS3 CNN3 TFIP11 TFB2M GLOD4 HIBCH NFXL1 MFN2 DYNC1LI1 SHANK3 GEMIN4 ERLIN1 ATRX PPA1 RPL14 PSMA2 PRKAG1 GYG1 MED1 H1-2 PCMT1 CLIC1 STK38L FAM120A CLUH TBC1D4 SPAG7 GNL3 MCM4 HIRA SRM PTPA SLC25A24 NBN AGPS DDX24 TERF2 GPD1L GLUD1 TPP2 SWAP70 MCM3AP SF3A2 SRSF10 MRPL37 HSD17B10 PCNP UNC45A LMNB1 KPNA3 RPL36 AIMP2 HCFC1 DIS3 MDN1 NNT SORD ZBTB33 RPL5 CYP51A1 LRRC40 ELP3 NCBP1 BCOR ASNS GRHPR CERS2 CHMP5 LARS2 PC RAB5C ANXA6 NMD3 ACTR10 KIF5B BRIX1 GTPBP1 RBBP7 PIAS2 ARMC1 WDR46 SKIC8 ZC3H14 OBI1 NCOR1 NEK9 RPS13 TMEM33 KIF13B TPI1 SMARCAD1 PSMD13 WDR11 TES XAB2 PITPNB CPNE3 MAPK3 UBA6 PHKA1 SNX9 RPS25 GOT2 RPL13 TRIM28 DCTN4 NUP153 SAFB SENP3 ERO1A NCOA6 VPS52 ARHGAP1 HNRNPK SLK LMAN1 IGF2BP3 KIF21A PCBP1 NDUFB6 BABAM2 SAMD4B PTCD3 THUMPD1 BZW1 SRP14 EYA3 FHL1 ARL6IP5 RFC3 BSG CISD2 CHID1 TEX10 ATP1A1 TTF2 PES1 MIA2 PRRC2A WDR62 NUFIP2 PRKAA1 PCYOX1 LRP2 TLK1 NT5C3A VAMP3 HSD17B12 ZPR1 LEMD3 DVL1 COPS3 PRRC2B BTF3L4 VPS51 WDR1 PRPF38A AKAP1 ATP5MF SAMM50 RPL23A ATAD3A RPS5 NUP93 MATR3 BCR MAGT1 CTNND1 DNM1 TOMM40 PLOD3 CIP2A AP3D1 COPS6 RPL30 EIF4G3 FN3KRP SUMO2 MAP1B PCNA FDPS DPM1 TNFRSF10B PABPC4 THG1L MRPS30 ANP32B GCN1 SRP68 SLC3A2 CDS2 PEG10 EIF3D PYGB MYH14 PLS3 HNRNPH1 AHCTF1 MAP7D3 UAP1 SMPD4 DYNLL1 COX15 CEP350 NUP98 POLA1 AKR1B1 MAPK1 RELA RPA1 SART3 GANAB PDIA4 EIF4H VDAC2 PGRMC1 PEBP1 RPL17 DAP3 NSF CEP55 KIAA1191 GMDS IARS2 CYB5B HMGB1 BROX DDX23 PSMD7 SARNP RNGTT HACL2 DEK SMG1 PSMD6 ATG2B CSTF3 MYO1D PSME2 ANXA1 HOMEZ ARFGAP2 RAD50 DDX20 COIL FMR1 POFUT1 CKAP4 H1-10 HERC5 NUP50 ILK PSMA7 EIF2AK2 SAE1 HSP90AB1 COX6C NOP2 WASHC5 RPS17 SNX30 PRPF4 NDUFV1 AARS1 HLA-A CUL4A HIGD1A GPATCH1 DNTTIP2 FLNB H1-4 PIH1D1 STX5 CKMT1A SMAP1 KTN1 CKAP2 SF3B1 RIF1 MYBBP1A WAPL PPP3CA DMXL1 CCNK CMTR1 VPS53 RPS18 PLEC LANCL2 NAA15 HGS WIZ ACTR3 NXF1 POP1 PDCD6IP CSDE1 DDX39B STRIP1 MORC2 ZMYM2 POLD1 AGTPBP1 FUS EPRS1 GTF2I GCLC SPAG1 TBCB SLC25A6 TNXB INCENP CLIP1 GBF1 VARS1 SUGP1 TUBGCP2 EBP PPP1CC MAP1S BRD9 TIMM44 MACF1 CCDC88A ACSS1 THOC2 NUP160 NEDD4 PGRMC2 MIF NIFK SKP1 EIF5B CBX3 SRSF3 TASOR FOXK2 CENPV TBL3 AHSA1 DLD ABCB10 RPS24 DCXR S100A10 SMARCB1 PSMB5 RPS21 RRP1B MAD2L1 SHMT1 TP53 POLR3A SMC3 PLOD2 NDUFA10 IGF2BP1 SUB1 RBM6 WDR33 HNRNPA1 YARS2 SYNE2 PGM1 PDAP1 ARPC2 ZNF207 PDCD6 RSBN1L TIAL1 PHF2 DDX3X TOMM7 OCIAD1 CRTAP ALG6 PRCC UTP20 DNAJC19 MAP2K2 EML4 NDUFA9 NCAPD2 WDHD1 RPL7A SFPQ CHAF1A GTSE1 DNAJC10 CDK9 CORO1C SPDL1 RCL1 ABCD3 PRRC2C RAB5A TNRC6A PALLD RAB3GAP1 DOCK7 POLRMT DVL2 UBE4B NEDD8 DNM1L MRPS2 LRRC59 ANK2 DDX54 SLC35B2 UGP2 UBR5 BLMH SNX5 HNRNPU RSF1 RPS6KA1 EPHA10 ATP5MG HADHB PDLIM5 AP1M1 SFXN4 MCM6 RAP1B RANGAP1 CMAS DDX21 RAP1GAP SF3A3 AURKB PTGES2 CISD1 GTF3C4 GPI PRPSAP2 ANP32A NAP1L1 DHX15 RPS10 RPS15A ATG2A UQCRC2 OCRL DVL3 ARID1B DNAJC7 CCDC8 PWP2 DDX1 EMC3 OXA1L SMARCA5 IRAK1 ARHGEF2 ERLIN2 BPTF APEH PRPS1 CDCA2 KAT6A WNK2 TMT1A STK39 ARL8A PDLIM1 NT5DC2 CAP1 NVL ERC1 ANXA4 DDB1 NGDN CDC37 CEBPZ EXOSC3 RPL19 OTUB1 TNIK COPZ1 PITHD1 PNP ACIN1 PSMG2 NAA50 CNP AQR SAMHD1 UFC1 ARMCX3 SCRIB PSMD12 DHCR24 UTP18 BZW2 KAT7 MDH1 GGCT GTF3C2 ATP13A1 CPVL HACL1 BLVRB MT-CO2 PTPMT1 EPHB3 DIDO1 COPS8 HSPA4L VPS16 DICER1 GCLM DDX50 NELFE CDC23 HDAC1 ATR CDK12 PTPN1 PPWD1 ETF1 PELP1 RAB1A PDIA6 SLC25A12 ETFA RAD21 LARP7 TALDO1 RABGAP1 SSB CYB5R1 CASK PRDX2 CSNK2A1 MGA CMBL AGFG1 PA2G4 DHX37 ABCF2 TUBGCP4 AMPD2 DCD RPL3 VRK1 GIT1 ADAR SLC16A1 EIF3M RTCA THADA CHAF1B ZHX1 NRDC WRNIP1 BRIP1 CDC42 SMG7 ACTR5 TRIM27 EWSR1 NUCLEOLIN MMS19 POLA2 HNRNPA3 POLR3C DNMT1 PDCD10 ATP5F1C FASTKD4 COPG2 THEM6 SCCPDH RPS6KB1 PRPSAP1 COA3 SPCS2 S100A11 YME1L1 CHD1 USP47 YTHDC2 CBR1 TAF9 IWS1 XRN2 RNMT APOO KIF23 TRMT10C WDR36 CRKL POGZ ACAT1 WDR12 ARGLU1 UQCRC1 RANBP9 STK11IP UTP4 TMEM109 SLC25A19 ACOT9 SPART PRPF3 CNN2 LAMTOR1 TXNL1 CSNK1A1 ILKAP VPS26A SNX1 SRPK1 NOL10 PPP4R3A CWF19L1 PGM3 TUBB2B MTA1 MLEC MYH3 SNRNP40 SEL1L ALYREF KNL1 BAX LMNA ATP6V0D1 KDM3B SMC6 NHLRC2 DNAJB1 SQOR PSMC2 PPIL2 ATXN10 USP5 ARRB2 SELENOS METTL1 RPL10A CDC5L UTP14A PSMC6 ANO5 POLE NDRG1 ADD1 MYO18A GSTT2B MMUT CCDC66 ZNF106 DHX57 RPL38 RPF2 GNAS ARFGEF2 GNAI3 SBF1 MCM7 MED23 MYO1B XRCC4 CAPN1 GSK3B IPO4 VPS29 EIF2S3 TIMM23 THRAP3 RARS1 NAA35 SUPT16H TIPRL RRM2 YBX3 PRKAB1 LAMP1 PPIF DDX42 DHRS7 SULT1A1 DCTPP1 KRI1 XPO1 GPN1 TMPO RACK1 DNAJC11 NUDT21 PSMD3 RPL32 PTPN23 WDR82 RER1 NDUFS3 EMSY POLR1B LARP1 HADHA STAU1 TMA7 DHCR7 ZSCAN9 IDH3B AAK1 RAB34 PGM2 TSFM ATP6V1C1 SNRPE SCYL2 SCAMP3 TSN GMPPB KIF1A FOCAD MTCH1 DARS2 MPI ORC4 CCAR1 RPLP0 PPP2CA KMT2A FKBP15 GSTCD MTA2 HINT1 EXOSC10 PPP6R3 PARP1 ZNF451 RHOG SMARCA1 RABL6 DHX40 SERBP1 RFC5 SEC22B NTMT1 PIGS GOPC EIF4G2 PDPR PSMB2 EDC4 SKA3 PREP SBNO1 CBLL1 BRCA1 MED15 TAF6 HIGD2A SPEN SUZ12 NOL9 OPA1 RFC4 PGAM1 ASAH1 SRPRA CDC42BPA LIG3 CYRIB GATAD2A ISY1 SNRNP200 TOE1 TMX1 EXOC5 NDRG3 CYB5R3 NOP58 STAT1 SURF4 TRAF3 CDKAL1 CLPP SMCHD1 CUX1 VIM GYS1 SNRPA1 RRAGC GNA13 ASPH HNRNPF PDS5B BCLAF1 NKRF RAB6A PDK1 NOL8 RBSN SNRPB2 RPS26 ARMC9 SRSF11 ILF2 USP14 ASF1B PPP2R5C ARF4 PICALM OCIAD2 STX7 HDHD5 OAS3 BIRC6 YWHAB ATP11C SEC61B RPL8 GTF3C1 IQGAP1 SLC2A1 ITPR3 PRPF31 CAPZA1 AP3M1 TM9SF4 AFG3L2 TRAPPC3 ATIC EEF1G PSMC1 XPO5 IPO9 SUCLA2 GET4 RPS6 BCS1L GDPD1 TAF9B YWHAH CCDC127 GEMIN5 JUN SLC4A7 MVK GALE SGPL1 SUPT20H U2SURP PHB2 PRDX6 DPP3 SMS CTNNA1 GDI2 COQ8A ZNF512B YKT6 PPP2R5D PHKB URB2 BAZ1A RBM28 DNPEP MYO1C STRN TBC1D9B DDX47 RPS9 SH2B2 YBX1 BLTP3A ISOC1 IDE ECPAS XRCC5 GFPT1 UBE2S GAPDH TRABD ZNF644 APEX1 ARIH2 PLAA RPL27 GNL1 TAB2 REEP5 YTHDF2 TAF7 TBCD ARF6 PRKCA SMARCAL1 GNPAT RAB18 RBM14 HJURP PIP4K2A SF3B3 PPP6R1 ECH1 MGST1 RTN3 ATP6V1H FAM50A NCAPD3 MRPL19 PIN4 SUGP2 MCM3 RAN EEF1A2 GTF3C5 MAP4 ZCCHC3 RPS11 DNAJC17 KCTD12 PDIA3 MYH9 LETM1 PARK7 PRPS2 ANKRD11 NECAP1 DAD1 ARCN1 NANS NUP107 KNTC1 CHMP2B CDC42BPB CNDP2 EBNA1BP2 RPS12 TMX2 MED27 MTOR CPNE1 HARS2 EFHD2 NUP37 PTBP2 BRAF MPC2 TUBB MOV10 VPS4B SLC25A22 PARVA SLC4A1AP CEP192 LMAN2 RPL18A LTA4H DHX33 MRE11 ZFYVE16 RPL4 LDHA PRKDC ACBD3 CRYBG3 STMN1 TKT PRPF8 HADH TWF2 SUGT1 EIF3K DCPH1 MTA3 CSNK2A2 HNRNPUL1 CABIN1 BUB3 COG2 TOP2A PSPC1 SRP72 CLASP1 DNAH11 PRIM2 LEO1 MASTL SNAP23 FOXK1 VPS39 TMEM192 SNRPD2 PSAT1 GNL2 EML1 PRKACA NSMCE1 RFC2 PRP4K VCL KIN WDR70 SLC25A4 EDF1 AAMDC GNPNAT1 ATP1B1 AHCY LIN54 STXBP2 POLDIP2 COX4I1 MTX1 SCML2 ERCC2 SLFN11 G3BP1 STIP1 EHBP1 SKIC3 PRPF38B GTPBP4 MLLT6 CD2BP2 TLN1 PDCD5 CTPS1 EIF4A1 KIF2C CMYA5 BAZ1B MCMBP MGST3 RPL34 CHERP PSME3IP1 CLASP2 DCTN1 RTF1 SLC38A2 VAMP8 CWC27 SLC7A1 CCDC22 SFN BARD1 WARS1 PRPF6 GLS XPNPEP1 AGL ARPC1B ZFHX3 ENO1 TRAPPC5 ACTR1A IBTK MKI67 DYNC2H1 LONP1 GSR MAPRE1 PDXDC1 RABGGTB FAU RPL12 JMJD1C NUP205 ADSL TCOF1 CDK4 RPAP3 UBE2N NONO BICD2 COPS5 KAT8 FIP1L1 COPS7A YWHAG CNKSR3 GOSR1 SLC25A5 KARS1 TMEM97 SMAD2 APRT NIPBL ELAVL1 RPL27A RTCB LPIN2 TK1 CCNT1 RPL6 DSG2 CCAR2 PPP1R10 GOLGB1 HMGB2 CDK5RAP1 KRT18 PRDX3 FAM91A1 COPA ENSA FRMPD1 RAB24 RTN4 NELFB UCHL1 POLR3B SPTBN4 IST1 SPTBN2 WDFY1 KRTAP13-2 TUBA1C COPB1 MRPS24 KIF20B RAB8A PPP1CA CCT5 ZMPSTE24 VCP SEC23B ACTC1 ESYT2 PFKL USP36 KNOP1 UBFD1 MCCC1 TOR1AIP1 TMX4 PSMA6 CANX ZC3H18 SMU1 RANBP1 RPL24 MTDH RPRD2 SLC25A11 CSTF2 PSMA1 TOP3A HNRNPAB MTCL1 FDFT1 ARFGAP1 ELMOD2 SYNCRIP MARCHF5 ARFIP2 COMT FBL ABCB7 CSK TBC1D24 GCC2 MSH3 SPNS1 XRCC6 KPNA6 TCP1 PPAN CDV3 MMGT1 GLO1 YY1 COXFA4 ZNF638 GTF2F2 ANKRD26 CA2 STT3B MSTO1 CYCS RPS7 GOLGA2 NSUN2 PSMB6 TMED10 KIF11 USP9X KDM1A UBA3 DRG1 EEF1B2 ESYT1 GSTM3 ADD3 TST RPL29 OTULIN TWF1 MTHFD1 ANXA7 STAT3 NCOR2 CKB TUFM UBN2 LSM2 AHNAK TOMM22 S100A8 MPP1 AP2A2 CUL5 ARL8B UIMC1 RRP8 MAP3K6 BLVRA TMED7 EIF3C APC API5 PIK3C2A FANCD2 VAT1 TRMT1L HEXIM1 HDAC2 PREB DYNC1H1 PITPNA GSTO1 RPA2 UNC79 TMEM205 SSRP1 AUP1 EEF1E1 PPP2R1A DKC1 REV3L NIBAN2 SIN3A PSMB3 LCMT2 TOP1 PTRH2 RACGAP1 EHD4 PPIB ZMYM4 JAGN1 PAIP1 HSPH1 RCC1 PCBP2 UBLCP1 CPSF7 HNRNPM SLC7A5 TTLL12 RUVBL1 MPDU1 BLM MTREX PDE12 LRSAM1 ABI3BP PRMT1 XPO7 HSPA4 UBA5 SHMT2 POLR1A CCT6A CDK2 PPAT TOMM70 PPM1G CPSF2 CLPTM1 FARSA SLC1A5 AFG2A ALDOA PSMC5 TBC1D15 SEC24C PDE6C SNF8 ALG1 CLIC4 TNPO3 DDX27 YARS1 SLC25A1 HARS1 BTF3 AAR2 NMT1 GOLGA6L4 TMEM43 PDS5A SERPINB6 MACROH2A2 MTHFD1L INTS3 RPL35A SEC13 UBAP2 BRD4 SDHB ACO2 DDRGK1 IKBIP RDH11 RNF2 CYFIP1 GIGYF1 ERBIN MACROH2A1 AK2 WAC CCNB1 CHD4 MTX2 PIK3C3 RSRC2 SRPRB TRPS1 HNRNPL NAMPT FLOT1 CARS1 NDUFAF4 CNOT3 DHX16 PPP2R5E CDK5 TLE3 CUL1 SMC2 CBX1 DPYSL2 H2AZ2 NOP56 ORC2 RFC1 MFF INTS14 NCKAP1 ADH5 ATP5F1A TSR1 CCT8 MOB1A ABI1 AP1B1 HACD3 DCAKD TARS2 SRCAP WDR24 SMG9 LLGL1 MCM2 HSP90AA1 NAA25 TRIM24 NUDC SPTBN1 PRKAR2A CKAP5 HSPA1A BBX MTR DHRS7B WDR18 RPL26 LSS IGF2BP2 SPTLC2 PUF60 SKIC2 FANCI SFXN3 SCAMP1 SLU7 TXNRD1 TCERG1 ACTR2 SARM1 TAF4 SETX ARF5 USP7 POLDIP3 COX6B1 ACTN4 MICU2 NAA16 PREX1 NAPA WNK3 TSG101 RPN2 TASOR2 TXLNG ACSL1 PAICS SAP130 OXSR1 YWHAE UBN1 SET LCP1 HNRNPA0 PAPOLA CCT3 AIFM1 TMED9 EIF4E2 AP2M1 CUL4B ZNF148 RSRC1 IDI1 SHANK1 ORC3 NANP SSR1 NOC3L TUBG1 HEATR1 AP2S1 ZNF318 WDR43 RPS23 NOL11 PSME1 EIF4B RAB35 NLE1 COPS2 UQCRFS1 PRCP MSN IPO7 ARID1A BTAF1 PFKP GNPDA1 CALM2 GLA SRP54 GGA1 TSNAX NR3C1 PPP1R9A EMC2 LRIF1 TMEM214 CBX5 LEMD2 PAFAH1B1 RAB7A BCAP31 EIF3L RPS14 LBR GFM1 TMEM209 AKR1A1 SMAP2 DDOST TFRC BMS1 KLC1 PDE8A VPS36 HELLS LUC7L3 AGPAT1 EFCAB6 TAF15 VPS45 PRDX1 EIF4A2 FECH ARPC4 SF1 ACAD9 MAVS HSPA9 TGM1 PLD3 MCU ALDH1A2 ILF3 ARID2 WNK1 SLTM OSBPL9 OGFOD1 PLRG1 COX7A2L GOT1 SMC1A EIF2B1 SSR4 UROD ECI1 UBA1 GSTZ1 NUDT7 CHTF18 TIMELESS FUBP1 STRBP PDE3A VAPB IMMT MRPS27 CTNNBL1 NCAPG SUPT6H HSPBP1 ZNF384 NDC1 STOX2 DRG2 PFKM DHX9 VIRMA RPL23 BNIP1 LIMD1 TAGLN2 DDX6 GHITM TM9SF2 FAF2 CDC73 SCYL1 KYAT3 TRIM33 ACACA NOC2L NOLC1 MTMR1 BRI3BP PSMD14 SUMO1 RPL22 GPATCH4 HK1 ZYX YTHDF3 UBTF TARDBP EMD SIGMAR1 RBM26 DNAAF5 RAB3GAP2 EEF2 ALDH9A1 CRYZ SCFD1 VCPIP1 OSGEP AKAP12 RPL7 XPOT MSH2 PRAF2 ECD NASP MCM5 STRN4 RPS27L ERH CAND1 DHX29 PDCD11 RASAL2 RICTOR YEATS4 BID USP19 HECTD1 PSMD11 ATAD5 RHOA UGDH DCUN1D5 TIMM50 MYLK MYCBP2 DDT STAG2 CSRP2 ALMS1 VPS35 SAP30BP PITRM1 CEP170 RMDN1 CTH NOC4L YIF1B YWHAZ SCAF4 NIP7 HPRT1 THOC5 IPO8 DCDC1 CELF2 KIAA1671 QTRT2 DDX17 TOX4 EIF3E THOC1 LIMA1 RPS16 RPL9 TIMM17B TOP2B PTBP3 GOLT1B EIF5A H2BC9 RPS27 IFRD2 ZNF687 UGGT1 LYN PTP4A1 NELFA OLA1 SF3A1 RBM39 GRIPAP1 DCP1B SAR1A SATB1 SLC25A13 TRIP13 EXOC4 ALKBH5 YEATS2 FTSJ3 RAB21 MYO9A ALDH5A1 CCDC47 PRC1 ARPC1A CD80 SNX17 HAUS6 PSD3 METTL3 STT3A ASS1 DHX38 DDX18 HLCS
